Paper: PMC11611621
Source: Rummagene, which extracts columns of genes from supplementary tables. Genes are given as human symbols even where the study used another organism, and not in the table's order.

Column: v1.xml-Table_1-Molecularvariant
Genes (10): AMER1 GPC3 WT1 DIS3L2 TRIM37 EZH2 ASXL1 PIK3CA CDKN1C NSD1
